Paper: PMC10279647
Gene lists read by software from the paper's tables and supplementary files (Rummagene). Names were converted to human gene symbols, whatever the organism studied; row order is not kept.

Column: 41598_2023_36872_MOESM1_ESM.docx-0-HDACs_isoforms
Caption: LTA4H which is similar to the reference HDACi co-crystallized with different HDAC isoforms (Tables **1**)  Supplementary Information
Genes (6): HDAC6 HDAC9 HDAC1 HDAC2 HDAC3 HDAC8
